Paper: PMC10166183
Gene lists read by software from the paper's tables and supplementary files (Rummagene). Names were converted to human gene symbols, whatever the organism studied; row order is not kept.

Column: NIHMS1887309-supplement-4.xlsx-Table_S3-Unnamed_9
Caption: 483 annotated genes, 373 of which correspond to known homologs in other vertebrate species (**Table S3**)
Genes (94): ARHGAP5, LSM14B, NRCAM, RPL37A, PLEKHA5, JAG2, ZNF2, CEP41, LPAR1, PRDM9, PKP4, CDH1, FAT2, FGFR3, ADGRL3, PPM1D, DACH1, NAIP, NDUFAF3, WNT5B, MCL1, CDH2, FAT1, GJC1, BIRC3, LRRC8C, YTHDC2, ADGRL2, CDC20, LRRC8E, ZNF84, FYCO1, EPHA4, MAD2L1BP, MSH4, A1CF, HYKK, RBM46, ZNF260, NECTIN1, SEMA4C, BIRC7, B4GALT1, ZNF91, HNRNPL, ARL2BP, FOXE1, CCNB1IP1, KCNA1, LRRN1, WNT5A, RSPO3, WNT7B, KCNA3, TNFRSF11B, ENAH, CDH13, SELENOW, FAT3, L1CAM, ZNF577, MYBBP1A, POLR2K, PLEKHA7, EPHA5, PCDH10, RBM47, MYH3, COBL, ACVR2B, COP1, CCNJ, NFASC, LSM14A, MYCN, EFCC1, CTNND1, SPOP, HFM1, TRANK1, EP400, FGF8, RASGRP3, NCAM1, HSP90AA1, WNT7A, PLEKHA6, ZNF664, GJB1, FGFR4, ZNF140, ZNF146, EPHA8, SPRR3
